Paper: PMC12128336 (part 3 of 7)
Source: Rummagene, which extracts columns of genes from supplementary tables. Genes are given as human symbols even where the study used another organism, and not in the table's order.

Column: 44342_2025_46_MOESM2_ESM.xlsx-Supp_Table2A-Unnamed_8; 44342_2025_46_MOESM2_ESM.xlsx-Supp_Table3A-Unnamed_9
Genes (227): AARD, BLOC1S6, BNC2, CC2D2A, CNOT12, COL12A1, COL17A1, COPS2, CTSF, DHRS7B, DMPK, DPT, DRP2, DYNC1I1, EEF1AKMT1, EHBP1, EPHB1, ERGIC2, EVC, FAM184A, FBXL2, FBXO17, FHL1, FLNA, FRMPD4, GRAMD4, HACD1, HDDC2, HSF2, HSPB8, IKZF1, INF2, ISLR, ITGA7, ITGB4, ITPR3, JPH3, KBTBD11, KCNE4, KCNIP4, LRRK2, LTF, LYRM2, MAGI2, MAPK3, MAPK4, MAST3, MCM6, MECP2, MED12, MED21, MED31, MEGF8, MITF, MOGS, MRFAP1L1, MRPS7, MTMR9, MYOT, NDUFA5, NDUFA6, NDUFC1, NDUFS4, NEK7, NENF, NFYB, NME4, NOP10, NOS1, NRSN2, NRXN3, NUDT11, NUP37, NUP54, OLA1, OLFM3, OPLAH, ORC1, OSGIN2, PABPC1L, PABPC5, PALM, PARVA, PBX3, PCDHB5, PCDHB6, PCOLCE, PCSK7, PDXK, PDZD2, PDZRN3, PFDN1, PHLDB2, PHLPP2, PKD1, PKD2, PLAAT5, PLCL1, PLK4, PLPP2, PLS3, PLXNB2, PLXNB3, PMP2, POLR2G, POLR2K, POLR2L, POP7, POU6F1, PPP1R14A, PPP1R14D, PPP2R3C, PPP4C, PRKCZ, PSIP1, PTBP2, PTPRN, PWP2, PXDN, PYGM, RAB11FIP2, RAMP1, RBFOX2, RECK, REEP2, RGS4, RIPK4, RNF216, RNPEPL1, RPL34, RPS12, RPS18, RPS6KA2, RPSA, RREB1, RSF1, RTL3, RTN2, RUNX3, RUSC2, RXRA, SACK1F, SALL2, SCAF4, SCIN, SCMH1, SCN11A, SCN7A, SDC1, SEC16A, SEMA4C, SETD1B, SETD2, SGCD, SHC4, SHISAL2A, SLAMF6, SLC22A17, SLC29A1, SLC35F1, SLC41A1, SLC71A1, SMG7, SMO, SNRPC, SORBS2, SPARC, SPC25, SPOP, SPTBN4, SSBP1, SSH1, ST8SIA3, STAC, STARD13, STX1A, SUB1, TAF10, TCEAL4, TGFB1I1, THBS4, TIMM8B, TLN1, TMED1, TMEM11, TMEM14C, TMEM59L, TMOD1, TNFSF12, TNRC18, TNRC6A, TOR1AIP1, TOX, TPR, TPT1, TRIO, TRNP1, TSPYL2, TUB, TUBAL3, TUBB2B, TYMS, TYW3, UBE2H, UQCRH, UTP6, VAT1, VBP1, VDAC1, VGLL3, WDR17, WDR7, WFS1, WWC2, XKR4, YAP1, YWHAE, ZC3H18, ZCCHC2, ZCCHC9, ZFHX4, ZNF32, ZNF592, ZNF596, ZNF639, ZNHIT1, ZNHIT3

Column: 44342_2025_46_MOESM2_ESM.xlsx-Supp_Table2A-Unnamed_9; 44342_2025_46_MOESM2_ESM.xlsx-Supp_Table3A-Unnamed_10
Genes (134): CDON, CRYZL1, DZIP1, EML1, ERC1, FBXL5, FBXL7, FBXO17, GALNT17, GPM6A, GRIK5, HSPB6, IRGQ, KCNJ8, KIF13B, KLF7, KLHL23, LCAT, LETM1, LSAMP, MAST2, MBOAT7, MEAF6, MED31, MGAT4B, MMP15, MRPL13, MRPL49, MYH14, MYLK, MYOM1, NCAPD3, NDUFB3, NOVA1, NPTXR, NR2F6, NUDT11, OSTM1, PDZD4, PGBD1, PHOX2B, PHYHD1, PIGY, PLIN4, POLK, POLR3F, PRKD1, PRKG1, PTCHD1, PTGS1, PTPRM, PTPRS, RAB23, RAB34, RAB40C, RAD54L, RAP1A, RBMX2, RECK, RERG, RET, RGMA, RIMKLB, RNF13, RNPEP, RPRM, RPS15A, RPS23, RPS7, S100B, SASH1, SCN2B, SF3B6, SGCE, SGPP2, SHC4, SIX5, SLC12A4, SLC38A10, SLC5A7, SLC6A17, SLTM, SNX17, SORBS2, SORCS2, SOX10, SPCS1, SPEG, STAC, STAP1, STMN3, STX2, SUMO2, SV2A, SVEP1, SYNE1, SYNGR1, TBC1D2, TBKBP1, TCEA2, TCEAL1, TCEAL3, TCTN1, TGFA, THOC7, TMC4, TMC8, TMEM131, TMEM223, TMEM82, TMSB10, TNFRSF13C, TNRC6B, TNRC6C, TRAPPC5, TRMT10C, TSHZ2, TTLL11, TUB, TUBG2, UBR1, UBR5, UNC50, USP27X, VCL, WDFY3, WDR7, WWC2, XPO6, YLPM1, ZDHHC17, ZNF382, ZNF511, ZWINT

Column: 44342_2025_46_MOESM2_ESM.xlsx-Supp_Table2A-Unnamed_10; 44342_2025_46_MOESM2_ESM.xlsx-Supp_Table3A-Unnamed_11
Genes (83): DLG2, FGF13, GGPS1, GNAZ, GNG10, ICA1L, JCAD, KCTD8, KIZ, MTCL1, MVP, MYCBP2, NAA20, NDUFV2, NKIRAS1, NRP2, NSMCE4A, OLFML2B, PABPC5, PCSK7, PDE1A, PLEKHG6, PLXNA2, POU6F1, PRPH, PTGER3, PTGS1, PTMS, PXN, REEP2, RILPL1, RNF180, RNF217, RPS3, RPS6KA1, RPS7, RPS8, RRBP1, SCD5, SDC2, SEPTIN10, SETBP1, SETD1B, SH3BGR, SH3BP1, SKA3, SLC44A4, SLC4A3, SLC5A7, SLC67A2, SLC7A14, SLC8A2, SMIM43, SOBP, SPIRE1, STARD3NL, STK11IP, SULF1, TCEAL1, TCF7L1, TENM1, TIMM17B, TMEM165, TMEM50B, TNFRSF13C, TNIP1, TRMT112, TSPAN11, TUBG2, UBE2B, USP34, UVRAG, VPREB3, VPS13B, WIPF2, YEATS4, ZFHX3, ZFP28, ZMYND11, ZNF37A, ZNF609, ZNF853, ZNHIT3

Column: 44342_2025_46_MOESM2_ESM.xlsx-Supp_Table2A-Unnamed_11; 44342_2025_46_MOESM2_ESM.xlsx-Supp_Table3A-Unnamed_12
Genes (46): DOCK3, HACD4, IL17RD, MPP2, MRFAP1L1, MTSS2, MYH14, NKAPL, NOTCH2, PCDHGB7, PCNX3, PFKL, PHF5A, PITPNM1, PLA2G5, PMPCB, PNMA1, PTPN13, RASL12, RPSA2, RRAGB, SCAP, SLC16A2, SLC25A4, SMARCE1, SORBS2, SYN1, SYPL2, TCEA2, TJP3, TMC4, TMEM102, TMEM14B, TMEM17, TOM1, TSC2, TSHZ3, TSPAN2, TSPAN9, VPS13B, WFDC1, ZFPM2, ZNF135, ZNF410, ZNF583, ZNF853

Column: 44342_2025_46_MOESM2_ESM.xlsx-Supp_Table2A-Unnamed_12; 44342_2025_46_MOESM2_ESM.xlsx-Supp_Table3A-Unnamed_13
Genes (30): EEF1AKMT1, FZD7, KLF11, KRABD4, MAP3K20, PRUNE2, PTPRM, RAPGEFL1, RERG, RNF40, ROR2, SCARA3, SHROOM3, SLC24A3, SOX15, SRP9, TAF9B, TCEAL2, TGFBR3, TMEM200B, TMEM74, TNK1, TPD52L1, TRO, TSPAN18, TTC28, UBA3, VILL, ZNF248, ZNF614

Column: 44342_2025_46_MOESM2_ESM.xlsx-Supp_Table2A-Unnamed_13; 44342_2025_46_MOESM2_ESM.xlsx-Supp_Table3A-Unnamed_14
Genes (21): PAIP1, RND2, RNF150, RRBP1, RTL5, SIPA1L3, SLC29A1, SOBP, SVIL, TCEAL5, TMEM126B, TMEM43, TPRN, TRIM23, TTC7B, USP47, WDR47, WDR81, WWP2, ZFHX4, ZNF354C

Column: 44342_2025_46_MOESM2_ESM.xlsx-Supp_Table2A-Unnamed_14; 44342_2025_46_MOESM2_ESM.xlsx-Supp_Table3A-Unnamed_15
Genes (15): PLXNB2, SLC8B1, SOX15, SVIL, TCEAL4, TIMP2, TTC22, UFSP2, VIPR2, VPS25, VPS29, WWTR1, ZCRB1, ZDHHC3, ZNF667

Column: 44342_2025_46_MOESM2_ESM.xlsx-Supp_Table2A-Unnamed_15; 44342_2025_46_MOESM2_ESM.xlsx-Supp_Table3A-Unnamed_16
Genes (6): PWP1, SLC26A6, TMOD1, ZBTB4, ZBTB47, ZNF106

Column: 44342_2025_46_MOESM2_ESM.xlsx-Supp_Table2B-Unnamed_3
Genes (1275): AASDHPPT, ABCE1, ABHD17A, ABITRAM, ABRAXAS2, ACAP2, ACKR1, ACTA2, ACTG2, ACTR10, ACTR2, ACTR6, ADAM10, ADAMTS10, ADAMTS2, ADAMTS5, ADGRA2, ADGRF5, ADGRL4, ADIPOQ, ADISSP, ADNP, ADRM1, AEBP1, AFAP1L1, AFF4, AFTPH, AGAP4, AGAP5, AGAP6, AGGF1, AGL, AHCTF1, AHI1, AHR, AIF1, AIMP1, AKAP11, AKAP9, ALKBH8, ALMS1, AMD1, AMOTL1, AMY1A, AMY2A, ANAPC11, ANAPC2, ANGPTL2, ANKIB1, ANKRD13C, ANLN, ANTXR1, ANXA2, AOC3, AP1G1, AP3M1, AP3S1, APBA3, API5, AQP9, ARF1, ARFGAP1, ARFGEF1, ARFIP1, ARGLU1, ARHGAP11A, ARHGAP24, ARHGAP25, ARHGAP30, ARHGAP5, ARHGEF15, ARHGEF25, ARHGEF6, ARID2, ARID4B, ARL5A, ARL5B, ARL8B, ARMC1, ARMC6, ARPC3, ASB3, ASF1A, ASNSD1, ASPM, ASPN, ATAD2, ATAD2B, ATAD5, ATG101, ATG12, ATG4C, ATP2B1, ATP5F1D, ATP5PF, ATP6V1G1, AXL, AZI2, AZIN1, B3GNT2, B3GNT5, BASP1, BBX, BCL2A1, BCLAF1, BCLAF3, BET1, BGN, BHMT2, BIRC2, BLM, BLOC1S6, BLTP1, BLZF1, BNC2, BRD10, BRD7, BRIX1, BROX, BRWD1, BTF3L4, BTK, BUB1B, BUD13, BZW1, C10orf88, C11orf21, C14orf132, C18orf32, C1D, C1QB, C1QC, C1R, C1S, C21orf91, C2orf69, C3AR1, C4orf46, C5orf22, C5orf24, C6orf62, CA1, CALCRL, CALD1, CALHM5, CALM2, CAMK1D, CAMSAP2, CAND1, CAPN15, CAPZA1, CAPZA2, CARD8, CASP8AP2, CBFB, CBL, CBX3, CCDC117, CCDC25, CCDC59, CCDC66, CCDC77, CCDC82, CCDC91, CCL3, CCL3L1, CCL5, CCNC, CCNE2, CCNT1, CCP110, CCPG1, CCR1, CD2, CD247, CD2AP, CD300LF, CD34, CD37, CD3E, CD4, CD53, CD79A, CD84, CD86, CD93, CD96, CDC27, CDC37L1, CDC40, CDC42, CDC5L, CDC73, CDCA2, CDH5, CDK1, CDK12, CDK14, CEL, CENPC, CENPE, CENPF, CENPQ, CEP162, CEP170, CEP20, CEP290, CEP295, CEP350, CEP63, CEP78, CEP83, CEPT1, CERCAM, CETN3, CFH, CHD1, CHD7, CHD9, CHM, CHRFAM7A, CHRM2, CHRNA7, CHTF18, CIDEA, CIP2A, CKAP2, CLEC2D, CLEC7A, CLIC2, CLIP1, CLIP4, CLPP, CLPX, CNN1, CNOT6L, CNOT7, COG6, COL12A1, COL15A1, COL1A1, COL1A2, COL3A1, COL4A1, COL4A2, COL5A1, COL5A2, COL6A2, COL6A3, COL8A1, COMMD8, COPE, COPS2, COPS8, CORO1B, COX6A1, COX8A, CPA3, CPEB2, CPNE1, CPZ, CRIPT, CSE1L, CSF1R, CSF3R, CSNK1A1, CSTF3, CTAGE1, CTAGE4, CTAGE6, CTAGE9, CTBS, CTHRC1, CTNNAL1, CUL3, CUL4A, CUL4B, CUL5, CWC22, CWF19L2, CXCL2, CXCL3, CXCL9, CXCR6, CYBB, CYC1, CYRIB, CYTH4, CYYR1, DACT3, DBF4, DCN, DCPH1, DCTN4, DCTN6, DCUN1D1, DDHD2, DDI2, DDIAS, DDR2, DDT, DDTL, DDX18, DDX21, DDX3Y, DDX41, DDX46, DENND11, DEPDC1, DHX30, DHX36, DHX38, DIPK2B, DIS3, DIXDC1, DLG1, DLX6, DNAJB14, DNAJC10, DNAJC2, DNAJC21, DNAJC24, DNAJC25, DNTTIP2, DOCK2, DOK2, DORIP1, DPM1, DPY19L4, DR1, DTWD1, DUOX2, DUOXA2, DUS4L, DVL1, DYNC1LI2, DZIP1, E4F1, ECHDC1, ECPAS, ECT2, EDARADD, EDC4, EDEM3, EEF2, EFEMP2, EFR3A, EHBP1, EHMT2, EIF1B, EIF2A, EIF2S1, EIF3E, EIF4A1, EIF4G2, EIF5A, EIF6, ELF1, EMC2, EMCN, EMILIN1, EMP3, EMX2, ENY2, EOGT, EOLA1, EOLA2, EPM2AIP1, EPS15, ERCC6, ERG, ERI2, ESCO1, ESCO2, ESD, ETF1, EVC2, EVI2A, EVI2B, EVI5, EXO1, EXOC5, EXOC6B, EXOSC4, EYA3, FAM171B, FAM204A, FAM76B, FAM78A, FAM86B1, FAM86B2, FAM91A1, FANCI, FAP, FAR1, FASTKD1, FASTKD2, FASTKD3, FAT4, FBLN1, FBLN2, FBN1, FBXL7, FBXO11, FBXO28, FBXO45, FBXW2, FBXW5, FCER1G, FCGBP, FCGR1A, FCGR2B, FCGR2C, FCHO2, FCRL5, FERMT2, FGFR1, FGR, FHIP2A, FHL1, FIS1, FKBP3, FKBP7, FKBP8, FLRT2, FLT4, FNDC1, FOXO3, FOXO3B, FPGT, FPR3, FRG1, FRK, FSTL1, FUT3, FUT6, FXYD6, FYB1, G2E3, G3BP2, GABPA, GAPVD1, GAS7, GBA1, GBP5, GDAP2, GEMIN6, GGPS1, GGT1, GGTLC2, GLI3, GMFB, GNAO1, GNB4, GNG11, GNG2, GNL2, GOLGA4, GOLGA5, GOLGA6L10, GOLGA6L9, GOLT1B, GORAB, GPALPP1, GPBP1, GPN2, GPR65, GRPEL2, GRSF1, GTF2B, GTF2E2, GTF2F2, GTF2IRD2, GTF2IRD2B, GTPBP10, GUCY1A1, GUCY1B1, GYPC, H4C12, HAAO, HACL2, HAND1, HAND2, HAT1, HAUS1, HAUS3, HAUS6, HAVCR2, HCAR2, HCAR3, HCK, HCLS1, HELZ, HERC4, HIGD1A, HIPK1, HMGB1, HMMR, HNRNPA1L2, HNRNPA2B1, HNRNPK, HOXA11, HOXB5, HOXB6, HOXD10, HOXD11, HP1BP3, HPS5, HS2ST1, HSPA12B, HSPA13, HSPA4, HSPB2, HSPBP1, HTRA3, ICE2, IFFO1, IFT80, IFT81, IKZF1, IKZF5, IL10RA, IL1R1, IL2RB, IMMT, IMPA1, INO80D, INTS10, INTS11, INTS12, INTS6, INTS8, INVS, IPO7, IRAG1, IREB2, IRF4, IRX2, ISCA1, ISLR, ITCH, ITGAL, ITGAM, ITGAX, ITGB2, ITGBL1, ITK, ITSN2, JAK1, JAM3, JCHAIN, KANSL1L, KATNBL1, KCNA3, KDM5D, KEAP1, KHDC4, KIAA2013, KIF11, KIF14, KIF20B, KIF27, KLHDC3, KLHL24, KLHL28, KLHL36, KLHL6, KMT2A, KPNA4, KRIT1, KRR1, KRT18, KRT8, LAIR1, LAMA4, LAPTM5, LARP1B, LARP4, LCP2, LDB2, LDB3, LDOC1, LEPROTL1, LGALS1, LIG4, LILRA2, LILRA6, LILRB3, LILRB4, LIMD2, LIX1L, LMAN2, LMOD1, LONP1, LRCH3, LRRC25, LRRC58, LRRC8C, LSP1, LST1, LUC7L3, LUM, LY9, LY96, LYPLA1, LYRM7, LYSMD3, LZIC, LZTFL1, MAB21L2, MAK16, MAP1A, MAP2K1, MAP2K2, MAP3K2, MAP4K1, MAP4K3, MAP4K5, MARCHF7, MATR3, MBNL1, MBTD1, MCC, MCM10, MED1, MED13, MED13L, MED6, MEIS1, METAP2, METTL14, METTL4, MFAP1, MFAP3, MFAP4, MFRP, MFSD8, MGP, MGRN1, MIA3, MIB1, MICU2, MICU3, MIER1, MINDY2, MIS18BP1, MKLN1, MLH1, MLST8, MMADHC, MMGT1, MMP2, MMRN2, MOB1A, MOB4, MON2, MORC3, MORF4L1, MOSMO, MPDZ, MPHOSPH10, MPHOSPH9, MRC2, MRGPRF, MRPL42, MRPL47, MRPL50, MRPL53, MRPL55, MRPS2, MRPS26, MRPS28, MRPS31, MRPS34, MS4A1, MS4A2, MS4A4A, MS4A6A, MS4A7, MSR1, MSRB3, MTCH1, MTFR1, MTIF2, MTMR2, MTPAP, MTREX, MUC2, MXRA8, MYCT1, MYH11, MYL9, MYLK, MYO1F, MYO1G, MZT2A, MZT2B, N4BP2, N4BP2L2, NAA10, NAA15, NAA25, NAA30, NAA38, NAF1, NAP1L3, NBPF10, NBPF14, NCAPG, NCKAP1, NCKAP1L, NCOA5, NDC80, NDUFA13, NDUFA5, NDUFB7, NDUFS7, NDUFS8, NDUFV2, NELFB, NEMF, NEXN, NFU1, NHLRC3, NHP2, NIFK, NIPBL, NKAPD1, NKG7, NMD3, NOB1, NOC3L, NOL10, NOL8, NOP58, NOSIP, NOX4, NPHP3, NR1D2, NR3C1, NRAS, NRBF2, NSD3, NUDCD1, NUDCD2, NUF2, NUP133, NUP153, NUP54, NUP58, NUS1, NUTF2, NUTM2A, NUTM2D, OARD1, ODR4, OLFML1, OPA1, ORMDL1, OSBPL11, OSBPL8, OSGIN2, OSMR, OTUB1, OTUD6B, OXER1, P2RX7, P2RY13, PABPC3, PAICS, PAIP1, PAN3, PANK3, PAPOLA, PAPOLG, PARP4, PBK, PCDH12, PCDHB2, PCDHB5, PCM1, PCMTD1, PCNP, PDCD10, PDCD1LG2, PDIK1L, PDS5A, PDZD11, PECAM1, PFN1, PGAM4, PHC3, PHF20, PHF3, PHF6, PHIP, PHTF2, PIBF1, PIGB, PIK3C2A, PIK3C3, PIK3CB, PIK3R5, PIKFYVE, PKN2, PLAGL2, PLEK, PLEKHA3, PLK1, PLK4, PLPP7, PLXDC2, PNISR, PNPT1, PODN, POFUT1, POLA1, POLK, POLR2I, POLR2K, POLRMT, POSTN, POT1, POTEE, PPAT, PPHLN1, PPIAL4C, PPIAL4G, PPIG, PPIL4, PPIP5K2, PPP1CC, PPP1R12A, PPP1R15B, PPP1R16B, PPP1R3C, PPP2R1A, PPP2R5C, PPP2R5E, PPP4C, PPP4R2, PPP4R3A, PPP4R3B, PPP6C, PPWD1, PRELID1, PRKCI, PRMT1, PRPF18, PRPF38B, PRPF39, PRPF6, PRRC2C, PRRX1, PRSS1, PSMA4, PSMA7, PSMC6, PSMD10, PSME4, PTBP3, PTGES2, PTPN11, PTPN12, PTPRC, PUF60, PUM2, PXDN, QKI, RAB11B, RAB22A, RAB28, RAB31, RAB34, RAB42, RAB5A, RAB6C, RACK1, RAD17, RAD21, RAD51AP1, RALGAPB, RALY, RAP2C, RARS1, RASA2, RASAL3, RB1, RB1CC1, RBAK, RBBP5, RBBP6, RBBP8, RBIS, RBM12B, RBM22, RBM25, RBM27, RBM34, RBM39, RBM41, RBM48, RBMX2, RC3H1, REEP3, REG1A, REG1B, RERG, RESF1, REX1BD, REXO1, RFX7, RGMA, RGPD1, RGPD3, RGPD4, RGPD6, RHOG, RHOT2, RICTOR, RIF1, RIMOC1, RINT1, RMP64, RNF11, RNF138, RNF169, RNF180, RNF6, RNPC3, ROBO4, ROCK1, RPAP2, RPAP3, RPF1, RPF2, RPL18, RPL18A, RPL21, RPL7, RPLP0, RPS11, RPS14, RPS2, RPS25, RPS6KB1, RPSA, RPSA2, RSF1, RSL24D1, RTF1, RTL5, RTRAF, RUFY2, RUFY3, RUVBL2, RWDD4, S100A8, S1PR1, SACM1L, SAMSN1, SAR1A, SASH3, SASS6, SCAF11, SCAF8, SCAMP1, SCARF2, SCOC, SCP2, SCYL2, SDC2, SEC23IP, SEC24A, SEC62, SECISBP2L, SELENOF, SELP, SENP2, SENP6, SEPSECS, SEPTIN7, SETD3, SFMBT1, SFRP4, SGCD, SHARPIN, SHE, SHISA5, SHLD2, SHOC2, SIGLEC5, SIGLEC7, SIGLEC9, SINHCAF, SKA3, SLA2, SLAMF8, SLC22A17, SLC25A36, SLC25A5, SLC2A13, SLC30A7, SLC30A9, SLC38A2, SLU7, SMAD5, SMARCA5, SMC4, SMC5, SMCHD1, SMNDC1, SNRNP27, SNW1, SNX13, SNX16, SNX2, SP1, SP100, SP110, SPARC, SPART, SPAST, SPDL1, SPDYE2, SPDYE8, SPI1, SPIN2A, SPOCK1, SPTY2D1, SRBD1, SREK1, SRRM1, SRSF11, SRSF3, SSB, SSX2IP, STAG1, STARD8, STAU2, STK17B, STK24, STK3, STUB1, STX12, STX16, STX17, STXBP3, STXBP5, STYX, SULF1, SUMO1, SUZ12, SVIP, SYF2, SYNDIG1, SYNPO2, SYT11, TAF1D, TAF2, TAGLN, TAOK1, TARDBP, TASL, TASOR2, TBC1D10C, TBC1D23, TBC1D3H, TCF4, TENT2, TENT4B, THAP11, THAP12, THAP6, THBS2, THOC2, THOP1, THRAP3, THUMPD2, THY1, TIE1, TIMM13, TIMM9, TIPIN, TIPRL, TLK1, TLR10, TLR8, TM9SF2, TMED2, TMED7, TMED8, TMEM123, TMEM160, TMEM161B, TMEM167A, TMEM176A, TMEM176B, TMIGD1, TMTC3, TMX1, TNFRSF17, TNKS, TNS1, TOP2A, TOP2B, TOP3B, TOPBP1, TOPORS, TOR1AIP1, TPR, TPSAB1, TPSB2, TRAF3IP3, TRAM1, TRAP1, TRAPPC1, TRAPPC13, TRAPPC5, TRAPPC6B, TRAPPC8, TRARG1, TRIM28, TRIM33, TRIP11, TRMT10C, TRMT13, TRO, TRPC1, TRPM7, TSPAN32, TSSC4, TTC33, TTF1, TTK, TUBA1A, TUBA4B, TUT7, TWF1, TXN2, TYW5, U2SURP, UACA, UBA3, UBA52, UBA6, UBE2B, UBE2V1, UBE3A, UBL3, UBLCP1, UBN2, UBR1, UBR3, UBXN2B, UBXN7, UFM1, UPF2, UQCR10, UQCRC1, USO1, USP1, USP15, USP16, USP28, USP33, USP34, USP46, USP8, USP9X, USP9Y, UTP11, UTP14C, UTP18, UTP6, UTY, VAMP4, VAMP7, VAPA, VASN, VCAM1, VIM, VIRMA, VPS13A, VPS26A, VPS54, VRK2, WAS, WASHC4, WASHC5, WDCP, WDHD1, WDR12, WDR13, WDR24, WDR36, WDR43, WWP1, WWTR1, XAB2, XIAP, XPO1, XPO4, XRN1, YIPF6, YME1L1, YWHAZ, ZBED11, ZBTB11, ZBTB12, ZBTB33, ZBTB41, ZBTB6, ZC3H11A, ZCCHC10, ZCCHC7, ZDHHC23, ZEB1, ZEB2, ZFP91, ZFY, ZFYVE16, ZGPAT, ZKSCAN8, ZMYM6, ZNF112, ZNF12, ZNF148, ZNF182, ZNF189, ZNF226, ZNF227, ZNF235, ZNF24, ZNF26, ZNF281, ZNF322, ZNF324, ZNF324B, ZNF33A, ZNF345, ZNF41, ZNF414, ZNF430, ZNF431, ZNF443, ZNF493, ZNF518A, ZNF567, ZNF569, ZNF570, ZNF616, ZNF628, ZNF638, ZNF641, ZNF644, ZNF654, ZNF658, ZNF664, ZNF680, ZNF700, ZNF708, ZNF721, ZNF776, ZNF790, ZNF799, ZNF800, ZNF805, ZNF84, ZNF91, ZNF92, ZSCAN9, ZUP1, ZWILCH, ZYG11B

Column: 44342_2025_46_MOESM2_ESM.xlsx-Supp_Table2B-Unnamed_4
Genes (907): A2M, AASDH, ABHD13, ABI3, ACTA2, ACTR10, ACTR2, ACTR6, ADA2, ADAM12, ADAMTS12, ADAMTS2, ADAMTS7, ADAP2, ADAT3, ADGRF5, ADGRG3, AFAP1L1, AFG1L, AGAP5, AGGF1, AGL, AHCTF1, AIF1, AIP, AKAP11, AKAP9, AKT2, ALG6, ALKBH8, ALPK1, ALPK2, ANKIB1, ANKRD13C, ANKRD28, ANKRD46, AP1G1, AP2A1, APBB1, APBB1IP, APEH, APLNR, APOOL, APPBP2, AQP9, ARAP2, ARF5, ARFGEF1, ARHGAP12, ARHGAP21, ARHGAP5, ARHGAP9, ARHGDIA, ARHGEF12, ARHGEF25, ARHGEF6, ARL1, ARL13B, ARL5B, ARL6, ARL8B, ARMC1, ARPP19, ASF1A, ASNSD1, ASPM, ASPN, ATAD1, ATF2, ATG101, ATG12, ATG14, ATM, ATOSA, ATP10A, ATP11B, ATP5PF, ATP6V1A, ATP6V1C1, ATP6V1D, ATP7A, ATRX, ATXN3, ATXN7, AXL, AZIN1, B4GALT7, BABAM1, BACH1, BAG5, BBS7, BCAP29, BCAT1, BCCIP, BCL2A1, BGN, BIRC2, BLOC1S6, BMI1, BNC2, BOC, BRAF, BRCA2, BRD10, BRIX1, BRMS1L, BTBD2, BTF3L4, BTK, BZW1, C18orf54, C1QA, C1S, C1orf162, C1orf52, C3AR1, C3orf38, C4orf33, C5orf24, C6orf62, C7orf25, C8orf76, C9orf72, CACTIN, CALD1, CAMSAP2, CANX, CAPZA1, CASQ2, CBFB, CCAR1, CCDC117, CCDC186, CCDC25, CCDC8, CCDC91, CCNE2, CCNQ, CCT8, CD14, CD151, CD163, CD180, CD22, CD247, CD27, CD2AP, CD33, CD34, CD3D, CD74, CD79A, CD79B, CDC27, CDC37, CDC40, CDC5L, CDK1, CDK7, CDV3, CENPE, CENPQ, CEP20, CEP295, CEP43, CEP55, CEP57, CEP83, CEP95, CERCAM, CETN2, CFAP36, CFL2, CGGBP1, CHCHD3, CHD1, CHD9, CHM, CIAO2A, CIDEA, CIP2A, CLEC11A, CLEC14A, CLEC1A, CLEC4E, CLEC7A, CLIC2, CLIP1, CLIP3, CLMP, CLN5, CLPX, CLSPN, CMKLR1, CMKLR2, CMPK1, CNOT6L, CNRIP1, COL10A1, COL11A1, COL15A1, COL3A1, COL4A1, COL8A1, COLEC12, COMP, COPE, COPS8, COX7A1, COX8A, CPEB2, CPEB4, CPT1C, CPZ, CRYAB, CSDC2, CSNK1A1, CSNK1G1, CSNK1G3, CTCFL, CTDSPL2, CTNNAL1, CTR9, CTSK, CTTNBP2NL, CWC15, CWC22, CYP7B1, DAAM2, DACT3, DAD1, DCAF13, DCAF16, DCP2, DCUN1D1, DDI2, DDIAS, DDX10, DDX18, DDX3X, DDX46, DDX50, DDX52, DDX59, DENND11, DENND4A, DHFR2, DHX36, DIMT1, DIPK2B, DIXDC1, DLG1, DNAJB4, DNAJC21, DNAJC24, DNTTIP2, DOCK2, DOK3, DORIP1, DR1, DSE, DSEL, DTWD2, DUS4L, DYNC1LI2, DYSF, DZIP1, E4F1, EDARADD, EEA1, EEF1A1, EEIG2, EGLN2, EIF1AY, EIF4G3, EIF5B, ELMOD2, EMILIN1, EMP3, ENOX1, EOGT, EPS15, ERLEC1, ESCO1, ETFB, ETFDH, ETFRF1, ETNK1, EXOC5, EXOC8, EXTL2, FAM20A, FAM76B, FAM78A, FBLN1, FBLN5, FBN1, FBXL15, FBXL3, FBXL7, FBXO28, FBXO45, FBXO48, FBXO5, FBXW5, FCER1G, FCGR2A, FCRL5, FEM1B, FERMT2, FGD5, FGF1, FGF7, FGL2, FGR, FHIP2A, FKBP3, FKTN, FLT4, FOXN2, FPR3, FRMD6, FRS2, FSTL1, FYB1, FZD4, G2E3, GABPA, GAPVD1, GEMIN5, GEMIN6, GFM1, GFPT2, GGCT, GGT5, GGTA1, GIMAP5, GINM1, GIPC3, GLE1, GLO1, GMFB, GMPS, GNB4, GNG10, GNG11, GOLGA4, GOLT1B, GPALPP1, GPC6, GPHRB, GPNMB, GPR176, GPR65, GREM1, GSK3B, GTF2A2, GTF2H1, GUCY1A1, GUCY1B1, GZMH, H3-5, HAT1, HAUS2, HAUS3, HAUS6, HAVCR2, HBS1L, HCK, HERC4, HHIPL1, HIC1, HINT3, HK3, HLX, HMMR, HNRNPA1, HSD17B6, HSPB2, HSPB7, HSPD1, HYCC2, IBTK, ICE1, IDH3G, IFT80, IGFBP6, IGSF6, IKZF1, IKZF5, IL10RA, IL1R1, IMPA1, IMPACT, INHBA, INPP5F, INSIG2, INTS11, INTS6, INTS8, ISLR2, ITSN2, KANSL1L, KBTBD2, KCNE4, KCNJ15, KIF11, KIF20B, KIF27, KIF4B, KLHL28, KLHL7, KNSTRN, KNTC1, KPNA3, KPNA4, KPNA6, KRABD5, KRR1, LARP7, LAYN, LEMD3, LEPROTL1, LILRA6, LILRB2, LILRB3, LIN52, LIX1L, LMBRD1, LMOD1, LRCH2, LRCH3, LRP6, LRPPRC, LRRC40, LRRC8C, LRRCC1, LST1, LY9, LYRM2, MAB21L2, MAD2L1, MAFB, MAK16, MAL2, MALT1, MAP3K2, MAP4K5, MARCHF1, MARCHF7, MATR3, MAX, MBD4, MBNL2, MBTD1, MCFD2, MCTS1, MEAF6, MED14, MED4, MED7, MEIS3, METTL14, MFSD8, MIER1, MITF, MKLN1, MMGT1, MMS22L, MND1, MOB1A, MOB4, MON2, MORF4L1, MPDZ, MPEG1, MPHOSPH10, MPHOSPH9, MRC2, MRPL13, MRPL35, MRPL4, MRPL42, MRPL53, MRPS34, MSL1, MSL2, MTF2, MTMR9, MXRA5, MYCT1, MYH11, MYO1B, MYO1G, MYSM1, MZT1, NAA15, NAA38, NAA60, NACA2, NAE1, NAPEPLD, NBEAL1, NBN, NBPF9, NCF1, NDFIP1, NDUFA13, NDUFA6, NDUFB10, NDUFB3, NDUFS7, NEDD1, NEK7, NEU3, NF1, NICOL1, NIFK, NIPBL, NKTR, NKX3-2, NOC3L, NOP58, NOTCH3, NPAT, NPR1, NRIP1, NRP1, NRROS, NSL1, NSUN3, NT5C3A, NT5DC1, NUBP2, NUDCD1, NUF2, NUP37, NUS1, OARD1, OCIAD1, OLFML1, OPA1, ORC5, OSBP, OSMR, OTUD4, PABPC4L, PAIP1, PAK2, PAN3, PAPOLG, PARPBP, PARVG, PBK, PCDHB3, PCNP, PCNX4, PDCD10, PDCD6IP, PDCD7, PDPN, PDS5A, PDS5B, PEX14, PGAP6, PGGT1B, PHAX, PHF20, PHF20L1, PHF3, PHIP, PHTF2, PIK3CA, PIK3CG, PIK3R5, PIKFYVE, PINX1, PKMYT1, PKN2, PLEKHA1, PLK1, PNISR, PNPLA8, PODNL1, POLE3, POLH, POLK, POLR2I, POLR2K, POLR2L, POM121C, POPDC2, POT1, POTEE, PPHLN1, PPIA, PPP1R12A, PPP1R3C, PPP2R2A, PPP3R1, PPP4R2, PPP4R3A, PRELID2, PRIM1, PRIMPOL, PRKCI, PRP4K, PRPF39, PSIP1, PSMB6, PTPN2, PXDN, PZP, QTRT2, R3HCC1L, RAB22A, RAB31, RAD17, RAD54B, RAI14, RANBP2, RAP1A, RASSF2, RASSF5, RBBP6, RBM12B, RBM25, RBM34, RBM43, RBM48, RBMX2, RC3H1, RCN2, RCN3, RCSD1, RECQL, RGS5, RHOG, RHOT1, RICTOR, RIF1, RIOK2, RLIG1, RMDN1, RMND5B, RMP64, RNASEH2B, RNF126, RNF138, RNH1, RPAP3, RPF1, RPF2, RPL24, RPP30, RPS25, RPS5, RSL24D1, RTF1, RTL5, RWDD4, S100A8, S1PR1, SACM1L, SBDS, SC5D, SCAMP1, SCAPER, SDAD1, SDCBP, SEC22A, SECISBP2L, SELENOF, SELENOI, SENP1, SENP2, SENP6, SEPTIN7, SET, SETD3, SF3B1, SF3B5, SFR1, SGCD, SGO2, SHISA5, SHOC2, SIGLEC9, SIL1, SINHCAF, SIVA1, SLA, SLAMF8, SLC22A17, SLC25A11, SLC25A24, SLC25A40, SLC30A6, SLC30A7, SLC30A9, SLC38A2, SLC71A1, SLU7, SMARCA5, SMARCAD1, SMC2, SMC4, SMC5, SNRK, SNRNP27, SNW1, SNX13, SP4, SPART, SPAST, SPIN2A, SPON2, SPOP, SPOPL, SRBD1, SREK1, SREK1IP1, SRFBP1, SRSF10, SRSF3, SSB, SSNA1, ST13, ST8SIA4, STAM2, STARD8, STK3, STK4, STX10, STX11, STX12, STX17, SUGT1, SUMO1, SUZ12, SVBP, SYDE1, SYNC, TAB2, TAF4B, TASOR, TBC1D19, TBC1D3, TBC1D8B, TBK1, TBL3, TCEAL7, TEFM, TENT2, TET2, THAP6, THBS2, THOC2, THOP1, THRAP3, THRSP, TIA1, TIE1, TIGD1, TIGD2, TIGIT, TIMP3, TIPE2, TIPRL, TLK1, TLR1, TMCO1, TMEM126B, TMEM147, TMEM245, TMEM68, TMPO, TMSB4Y, TMTC3, TNFRSF17, TNFSF4, TNPO1, TOGARAM1, TOP1, TOP2B, TOPORS, TPP2, TRAPPC13, TRAPPC5, TRAPPC6B, TRIM23, TRIM33, TRIQK, TRMT10C, TRPM7, TRPV2, TRUB1, TSHZ3, TSPYL5, TTC27, TTC33, TTF1, TUB, TUBA4B, TUBB8, TUFM, TXNL1, TYROBP, UBA6, UBC, UBE2D2, UBE2V1, UBE2W, UBE4A, UBLCP1, UBN2, UBQLN1, UBR3, UBXN2B, UBXN4, UBXN7, UHMK1, UPF2, UQCC3, USP15, USP16, USP33, USP34, USP47, USP8, UTP11, UTP15, UTY, VASN, VCPKMT, VEGFC, VPS26A, VPS37A, VPS54, WASHC4, WASHC5, WDHD1, WDR13, WDR24, WDR89, WDR90, WRN, WWP1, WWTR1, XAB2, XPO1, XRCC5, XRN1, YAF2, YIPF6, YOD1, YTHDF3, YWHAZ, ZBED8, ZBTB11, ZBTB33, ZBTB41, ZBTB44, ZBTB45, ZBTB6, ZC3H7A, ZCCHC7, ZCCHC9, ZDHHC17, ZDHHC23, ZEB1, ZEB2, ZFAND5, ZFP91, ZFTRAF1, ZFY, ZFYVE16, ZGRF1, ZKSCAN1, ZMYM6, ZNF107, ZNF140, ZNF146, ZNF148, ZNF180, ZNF189, ZNF24, ZNF267, ZNF33A, ZNF383, ZNF414, ZNF436, ZNF512, ZNF518A, ZNF562, ZNF567, ZNF638, ZNF644, ZNF680, ZNF700, ZNF770, ZNF776, ZNF800, ZNF805, ZNF81, ZNF92, ZRANB2

Column: 44342_2025_46_MOESM2_ESM.xlsx-Supp_Table2B-Unnamed_5
Genes (521): A2M, ABITRAM, ACAP2, ADPGK, AFF1, AFTPH, AGL, AGPS, AHCTF1, AKT3, ALG6, ALMS1, AMMECR1, ANAPC11, ANAPC15, ANAPC4, ANKRD12, ANKRD13C, ANTXR1, ARCN1, ARHGAP5, ARID4B, ARL15, ARMC6, ARPC3, ATAD1, ATAD2B, ATG2B, ATG4C, ATP2B1, ATP8B4, BAZ1A, BAZ2B, BBX, BCAP29, BCAS2, BCDIN3D, BCL6B, BCLAF1, BICC1, BICRAL, BIRC2, BLTP3A, BLVRB, BMERB1, BMI1, BMPR2, BNC2, BPGM, BROX, BZW1, C1D, C2CD5, C2orf69, C4orf33, CAPZA1, CAST, CBLB, CCAR1, CCDC102B, CCDC121, CCDC18, CCDC80, CCDC82, CCDC90B, CCN4, CCP110, CCPG1, CCR5, CD248, CD300A, CDC27, CDC5L, CDK17, CDK2, CEP120, CEP135, CEP170, CEP20, CEP290, CEP350, CEP70, CEP78, CEP83, CFAP97, CGGBP1, CHD1, CHML, CHST11, CILK1, CLASP2, CLEC4A, CLMP, CLPP, CLPTM1L, CLPX, CMPK1, CNN1, COA7, COG6, COL18A1, COL5A3, COL8A2, CORO1B, COX16, CPEB4, CPSF2, CPXM1, CPZ, CRBN, CREBRF, CSF1, CSF2RB, CTU1, CWF19L2, CYBB, CYRIB, CYTH4, DBF4, DCAF15, DCPH1, DDX41, DDX6, DEK, DENR, DEPDC1B, DHFR2, DHX29, DHX30, DHX36, DICER1, DLGAP5, DMXL1, DNA2, DNAJC13, DNAJC2, DNAJC21, DNAJC25, DNAL1, DPH6, DPP8, DPY19L4, DTL, DUSP11, EDIL3, EFR3A, EIF2AK2, EIF3J, ELMOD2, ELP3, EMC2, ERI2, ETAA1, ETNK1, EVC, EXOC1, EXOC3, EXOC5, EXOSC9, EYA3, F8A1, FAM161A, FAM180A, FANCM, FCGR3A, FCRL2, FCRLA, FEM1C, FERRY3, FGD2, FGFR1OP2, FGR, FHIP2A, FHL1, FIBIN, FIS1, FMR1, FNDC1, FPGT, FRK, FRS2, FUT5, FYRD1, FZR1, GABPB1, GDAP2, GIMAP4, GIMAP8, GLCCI1, GLRB, GNB4, GNG12, GNL2, GPD2, GREM1, GTF3C3, GUK1, H2AC20, H4C12, HAGH, HDIP1, HNRNPA1L2, HNRNPLL, HNRNPR, HSPA12B, HSPA4, HSPB8, HTRA1, IFT56, IFT74, IL1R1, IL7R, IMP4, ING3, INTS2, INVS, IPMK, IQCB1, ITGA11, ITGAL, IWS1, JAM2, JPH2, KANSL1L, KAT2B, KBTBD3, KCNJ8, KCNK13, KDM7A, KIAA1586, KIAA1755, KIF3A, KIN, KITLG, KLF3, KLHDC10, KLHL15, KLHL36, KLHL6, KNL1, KPNA1, KRABD5, KTN1, LAIR1, LATS1, LCP1, LGALS8, LILRB1, LIN52, LMBR1, LMBRD2, LONRF1, LOX, LUC7L3, LZIC, MAGT1, MAP3K2, MAP4K3, MBD4, MBNL1, MCAM, MCEE, MCPH1, MED21, MED6, MEIS1, METAP2, METTL18, METTL4, MFAP3, MFSD8, MIA2, MIER1, MIER3, MINDY2, MMAA, MNDA, MOB2, MOCS2, MORN2, MOXD1, MPHOSPH8, MPHOSPH9, MRC2, MRM3, MRPL1, MRPL19, MRPL2, MRPL33, MRPS18A, MSC, MTERF3, MTF2, MTIF2, MTIF3, MTRES1, MTX1, MZT1, NAA16, NADK2, NBR1, NCOA3, NDUFA11, NDUFA5, NEIL3, NKAP, NKRF, NLGN4Y, NMD3, NPEPPS, NRAS, NRP1, NSA2, NSRP1, NTAQ1, NTM, NUDT22, NUP107, NUP155, NXT2, OGA, OGFOD3, OLR1, OMA1, ORAI1, ORC4, OSMR, OTUB1, OXLD1, P4HA3, P4HTM, PALM2AKAP2, PALS1, PBRM1, PCDH12, PCDH17, PCNP, PDGFC, PDLIM3, PDZD4, PEAK1, PFKL, PGM2, PHF14, PHIP, PI4K2B, PIBF1, PIGW, PIK3CA, PLCXD2, PLEKHA3, PNMA8B, POLD1, POLR1F, POLR2G, POSTN, PPIAL4D, PPP1R12A, PPP1R18, PPP2R5A, PPP2R5C, PPP4R2, PRIM2, PRPF31, PRR16, PTGES3, PTPRCAP, PWWP2A, PZP, QKI, QTMAN, RAB6A, RABEP1, RASGRP3, RB1CC1, RBM12B, RBM18, RBM41, RBM4B, RC3H1, RCN2, REEP3, REL, RESF1, RFLNB, RFTN1, RFX7, RMI1, RNGTT, RO60, RPAP3, RPL28, RSL1D1, RSRC1, RTL8B, RWDD4, SALL2, SAMD12, SAMTOR, SCYL2, SDC2, SDE2, SDF2, SECISBP2L, SENP1, SEPTIN4, SERPINF1, SFMBT1, SGO2, SH2D3C, SIGLEC7, SIRPG, SLA, SLC10A7, SLC25A40, SLC25A6, SLC30A6, SLC35A3, SLC35A5, SLC71A1, SMAD5, SMC4, SMG8, SOS2, SP140L, SPARC, SPART, SPATA7, SPDL1, SPTLC1, SRBD1, SRFBP1, SRGN, SRP72, SRRM1, SSR3, STK17A, STK26, STX17, SUZ12, SVIP, SYNM, SYTL2, TAOK1, TBC1D15, TBC1D31, TBK1, TCEA1, TCF4, TERF1, TGDS, THAP6, THUMPD1, TIMP2, TLR8, TMEM222, TMEM259, TMEM267, TMEM50A, TMEM67, TMEM69, TMTC3, TOPBP1, TRAP1, TRAPPC11, TRIM28, TRIM74, TRPC1, TUBB6, UBE2J1, UBE2V1, UBLCP1, UBR1, UBXN2B, UBXN7, UBXN8, UGP2, UIMC1, UQCRB, USF3, USP1, USP15, USP16, USP46, USP53, UTP15, VBP1, VIRMA, VPS13A, VPS26A, VPS54, VSIG4, VTI1B, WDCP, WDR83, WIPF2, XAB2, XIAP, XPO1, XPOT, YIPF4, ZCCHC10, ZFAND6, ZFC3H1, ZFYVE16, ZNF124, ZNF19, ZNF195, ZNF213, ZNF302, ZNF326, ZNF41, ZNF469, ZNF564, ZNF567, ZNF571, ZNF639, ZNF664, ZNF79, ZNF845, ZUP1

Column: 44342_2025_46_MOESM2_ESM.xlsx-Supp_Table2B-Unnamed_6
Genes (336): ABRAXAS1, AGAP4, AGO4, AKAP12, ALG10, ALKBH8, ANKRD26, ARID4A, ARL5B, ATG14, ATL2, ATP11C, ATP13A3, AZI2, BANP, BBIP1, BCDIN3D, BLOC1S5, BLTP3B, BRIX1, BZW1, C10orf88, C2orf69, C3orf38, C5orf22, CALU, CAMSAP2, CASTOR2, CCDC112, CCDC66, CCDC82, CCDC90B, CD302, CDC23, CDK1, CEBPZ, CENPK, CEP57L1, CEP78, CERS6, CHAMP1, CHCHD5, CIP2A, CIRSR, CLASP2, CNOT2, COL6A1, COMMD8, CORO1B, CSGALNACT2, CUL3, CYRIA, DCK, DCLK1, DDX20, DDX6, DENND6A, DENR, DNAJB5, DNAJC21, DNAL1, DYNC1LI1, EAF1, EBAG9, ECM2, EFS, EIF2S1, ELOB, ENTPD1, ERBIN, ETAA1, EVI5, EYA3, FAM3C, FASTKD3, FBXO33, FBXO45, FBXW5, FILIP1L, FKBP8, FNIP2, G3BP2, GALNT1, GAS7, GIN1, GJA1, GLI3, GLMN, GNPDA2, GOLGB1, GPBAR1, GRN, GTF2F2, GTF2H3, GXYLT1, H2AC20, HEATR1, HEATR5A, HEATR5B, HHIPL1, HOOK3, HP1BP3, HSPA4, HYCC1, IGFBP5, IL1R1, IMMT, INO80D, IPO8, IREB2, ITGB3BP, JAZF1, JMJD1C, JMY, JRKL, KDR, KEAP1, KIN, KLHL7, KTN1, LILRB4, LIN9, LMAN2, LOXL2, LPAR2, LRRC40, LRRC58, LRRC8B, LSM6, LTN1, MAP1A, MAP4K1, MAP4K5, MARCHF7, METTL8, MFAP1, MFAP3, MFF, MGP, MGRN1, MIS18BP1, MLST8, MMGT1, MORF4L1, MORF4L2, MOXD1, MPEG1, MPHOSPH6, MRAS, MREG, MRPL19, MRPL32, MRPL47, MRPL53, MS4A7, MSH2, MSR1, MTBP, MTREX, NAA30, NAIP, NCAPG, NCF2, NCLN, NDC80, NDUFB7, NDUFV1, NEDD1, NFAM1, NFYB, NHLRC2, NKAPD1, NOL10, NOMO3, NOX4, NPR1, NTAQ1, NUFIP2, NUP35, NUSAP1, ODR4, OPA1, OSBPL11, OSBPL3, OSBPL8, PAN3, PCDH17, PCGF6, PDCD1LG2, PDE4D, PGAM4, PLSCR4, PNOC, POGLUT3, POLR2B, POTEE, PPIAL4G, PPP3R1, PRDM2, PREPL, PRKAA1, PSMA4, PSMD5, PTAR1, PTGES3, PTPN12, RAB23, RAB28, RAB8B, RABGAP1, RB1, RBBP8, RBM12B, RBPMS2, RC3H1, RECK, RESF1, RFC1, RFXANK, RHOT2, RIOX2, RNPC3, RPAP2, RPE, RPF1, RPL28, RPS15, RPS26, RPS4Y1, RRP15, RSBN1, RSF1, RSRC2, RTN3, RYK, SCFD1, SCLT1, SCP2, SCYL2, SDF2L1, SEC11A, SEL1L, SEPTIN1, SEPTIN10, SEPTIN4, SETD2, SGIP1, SIKE1, SIRPB2, SIRT1, SLC1A3, SLC25A32, SLC25A36, SLC30A7, SLU7, SMC3, SMIM15, SNAI2, SNAPC1, SNX16, SOCS7, SP100, SRP19, SRP54, SRP9, SRPK2, SSC5D, STAG1, STAM2, STARD8, SUCO, SUDS3, SUZ12, SYNPO2, TAF13, TAF1A, TAGLN, TCF4, TET2, THY1, TIMMDC1, TMEM161B, TMEM200B, TMEM260, TNC, TOGARAM1, TOPORS, TRIP11, TRMT1L, TRPV2, TSN, TSNAX, TSPYL5, TSSC4, TWIST1, TXNL1, UBA52, UBA6, UBE2V1, UBE3A, UBQLN1, UCKL1, USP32, USP38, USP47, VBP1, VCAN, VCPIP1, VGLL3, VPS13C, VPS35, WAC, WBP4, WDR44, WDR83OS, XPOT, XRN1, YTHDF3, ZC3H11A, ZKSCAN8, ZMPSTE24, ZMYM6, ZNF148, ZNF184, ZNF235, ZNF280D, ZNF281, ZNF292, ZNF420, ZNF438, ZNF507, ZNF567, ZNF654, ZNF670, ZNRD2, ZSCAN9
